Paper: PMC9294513
Gene lists read by software from the paper's tables and supplementary files (Rummagene). Names were converted to human gene symbols, whatever the organism studied; row order is not kept.

Column: Table6.XLSX-Sheet1-gene
Caption: Click here for additional data file
Genes (49): ABCC3, ALOX5AP, ANG, ANXA1, APOBEC3C, APOBEC3G, APOL4, CA3, CACNG2, CAPG, CASP4, CCR5, CHI3L1, CHI3L2, CLCF1, CLEC5A, COL8A1, EMP3, EPSTI1, FCGR2A, FGL2, GALNT5, GDF15, HOXA1, HOXA2, KCNIP2, LSP1, MYBPH, NCF1, NIBAN1, PLA2G2A, PLAUR, PTPN22, S100A11, S100A4, SERPINE1, SERPING1, SH2D4A, SLAMF8, SLC11A1, SOD2, STEAP3, TIMP1, TMEM71, TNFRSF11B, TNFRSF12A, TRPM8, VDR, ZNF474

Column: Table5.XLSX-Sheet1-Gene
Caption: Click here for additional data file
Genes (376): ABCC3, ADGRE1, ADGRE2, AGR3, ALDH3A1, ALOX12B, ALOX5, ALOX5AP, ANG, ANKRD22, ANXA1, ANXA2, APOBEC3C, APOBEC3G, APOL1, APOL4, AREG, ARHGAP15, BARHL1, BATF, BCL2A1, BDKRB2, BLK, C10orf105, C16orf54, C1QA, C1QB, C1QC, C1R, C1RL, C1S, C1orf87, C2, C3, C3AR1, C5AR1, C6, C7orf57, CA3, CACNG2, CALHM6, CAPG, CAPSL, CARD16, CARTPT, CASP1, CASP4, CASP5, CATIP, CCL18, CCL2, CCL20, CCL22, CCL5, CCL8, CCR1, CCR2, CCR5, CD14, CD163, CD180, CD1C, CD2, CD300C, CD300LB, CD300LF, CD3D, CD3E, CD44, CD48, CD53, CD69, CD7, CD74, CD86, CD8B, CFAP100, CFAP107, CFAP144, CFAP276, CFAP45, CFAP57, CFAP73, CFAP95, CFI, CH25H, CHI3L1, CHI3L2, CHRNA9, CIBAR2, CIITA, CIMAP3, CLCF1, CLEC10A, CLEC12A, CLEC17A, CLEC5A, CLEC7A, COL6A3, COL8A1, COL8A2, COXFA4L3, CP, CPA3, CSF2RB, CSTA, CTSC, CTSS, CTSW, CXCL10, CXCL11, CXCL6, CXCL9, CXCR3, CYBB, CYTIP, DAPP1, DENND2D, DGKK, DNAAF3, DNAI3, DRC7, DYNLT5, ECM2, EMP3, EPSTI1, ESM1, EVI2B, F13A1, FABP4, FAM177B, FAM81B, FBP1, FCAR, FCER1A, FCER1G, FCGBP, FCGR1A, FCGR2A, FCGR2B, FCGR3A, FGL2, FOXJ1, FPR1, FPR2, FPR3, FYB1, G6PC2, GALNT5, GAPT, GATA4, GBP1, GBP2, GBP3, GBP5, GDF15, GMNC, GNLY, GPNMB, GPR132, GPR183, GPR65, GPR82, GPR84, GPRC5A, GZMA, GZMH, GZMK, HAMP, HAVCR2, HCLS1, HCST, HLA-DMA, HLA-DMB, HLA-DOA, HLA-DPA1, HLA-DPB1, HLA-DQA1, HLA-DQA2, HLA-DQB1, HLA-DQB2, HLA-DRA, HLA-DRB1, HLA-DRB5, HMCN2, HMOX1, HOXA1, HOXA2, HP, IBSP, ICAM1, IDO1, IFI30, IFI44L, IGLL5, IL10, IL18, IL1A, IL1RN, IL2RA, IL2RB, IL2RG, IL4I1, IL6, IL7R, INMT, INSL3, INSM2, ISG15, ITGAL, ITGB2, ITK, JCHAIN, KCNH7, KCNIP2, KLHDC7B, KRT75, KYNU, L1CAM, LAIR1, LAIR2, LAPTM5, LCK, LHX5, LIF, LILRA1, LILRB1, LILRB2, LIPM, LPO, LRAT, LRRC25, LRRN4CL, LSP1, LTF, LY96, LYZ, MAP3K19, MAP3K7CL, MARCHF4, MARCO, MILR1, MMEL1, MMP19, MMP3, MMP7, MMP9, MS4A4A, MS4A4E, MS4A6A, MSLN, MSR1, MX2, MYBPH, MYO1G, NCF1, NIBAN1, NLRP4, NNMT, NTS, OAS2, OASL, OLR1, OR2I1, OSM, P2RY6, P2RY8, P3H2, PDCD1, PDCD1LG2, PIK3CG, PLA2G2A, PLAC8, PLAU, PLAUR, PLBD1, PLEK, PLEKHS1, PODNL1, PTCRA, PTGER4, PTGS1, PTPN22, PTPN7, PTPRC, RAC2, RASSF9, RBM47, RHOH, RNASE2, RNASE3, RSAD2, RSPH4A, S100A10, S100A11, S100A3, S100A4, S100A9, SAA1, SAA2, SAMSN1, SASH3, SCGB1D2, SCIMP, SCIN, SCN7A, SCRT1, SECTM1, SELE, SERPINA1, SERPINA3, SERPINA5, SERPINE1, SERPING1, SH2D4A, SHISAL2B, SIGLEC14, SIGLEC7, SIGLEC9, SIRPB2, SIT1, SLAMF6, SLAMF8, SLC10A6, SLC11A1, SLC17A8, SLC47A2, SLC6A7, SLN, SNX20, SOCS3, SOD2, SPN, SPOCD1, SPP1, SRPX2, ST14, STEAP3, SYCE1, TASL, TEKT1, TESPA1, TFEC, TGM5, TIMD4, TIMP1, TLR1, TLR2, TLR7, TLR8, TMC3, TMEM71, TNFRSF11B, TNFRSF12A, TNFSF14, TNFSF8, TP63, TRAF3IP3, TREM1, TREM2, TRIM67, TRPM8, TYMP, TYROBP, UBD, VDR, VENTX, VGLL2, VIM, VNN1, VNN2, VSTM1, WDR38, XKR7, ZBP1, ZNF474
